Source: Rummagene, which extracts columns of genes from supplementary tables. Genes are given as human symbols even where the study used another organism, and not in the table's order.

Genes (10): CD44, ICAM1, ITGA1, ITGA5, ITGB1, ITGB3, PECAM1, PTPRC, THY1, VCAM1
Column: ijos201423a.nxml--Unnamed_0
Caption: CD44, CD49e, CD54 and CD90 and negative for CD45, CD61, CD31, CD106 and CD49d (**Table 1**)  Stem cell clones 5 and 7 expressed a typical marker profile of MSCsCD markerCD45CD31CD90CD44CD106CD54CD29CD49aCD49bCD49dCD49eCD61

Paper: PMC4170149
